Paper: PMC12598528
Source: Rummagene, which extracts columns of genes from supplementary tables. Genes are given as human symbols even where the study used another organism, and not in the table's order.

Column: Supplementary_Data2.pdf-0-Gene_symbol
Genes (10): ASPM BTG2 CDKN1A CDKN1C COL17A1 FDXR NEK2 NOX1 PTPRU TAGLN

Column: Supplementary_Data3.xlsx-Sheet_1-Table_SII_DEGs_in_Hesperadin-treated_AGS_cells
Genes (419): ABCA1 ABCA12 ABCB1 ABCC3 ACER2 ACTA2 ADGRF1 AEN AGBL2 AIF1L ALDH3B2 ALOX5 ALPG AMOTL2 ANGPT2 ANK1 ANKRD1 ANLN AOC1 APCDD1L APLP1 APOBEC3C APOBEC3H AQP3 ARC ARHGAP11A ARHGAP33 ARHGAP4 ARRDC4 ASPM ASTN2 ATF3 ATP10B ATP6V0A4 AVPR2 AXL BAX BBC3 BBOF1 BCL2L1 BIK BMP2 BRCA1 BTBD19 BTG2 BUB1B C1orf116 C1orf216 C2CD4A CA2 CALHM5 CAPN6 CAPN8 CATSPERQ CCDC15 CCDC150 CCL3L3 CCN1 CCN2 CCNA2 CCND1 CD163L1 CDCA2 CDKN1A CDKN1C CDKN2C CDKN3 CEACAM1 CEBPB CEL CEMIP CENPF CENPI CEP55 CGB7 CHAC1 CHD9NB CIP2A CITED4 CKAP2L CLDN4 COL17A1 COL5A1 CPA4 CPAP CPEB2 CRYAB CSF1 CST4 CTAG2 CTAGE15 CXCL1 CXCL2 CXCL3 CXCL8 CYFIP2 CYP1A1 CYSRT1 DDIT4 DEPDC1 DEPTOR DGKA DKK1 DLGAP5 DLL4 DMC1 DNAH6 DOCK11 DOK7 DPYSL3 DQX1 DUSP1 DUSP14 DUSP4 DUSP6 DYNLT2 EDA2R EFNB1 EGR1 ELAPOR1 EMP1 EPHA2 EPS8L2 ERCC6L FADS3 FAS FBXO32 FCMR FDXR FGF19 FHL2 FLG FNDC4 FOLR1 FOS FOSB FOSL1 FOSL2 FOXO1 FOXQ1 FRMD4A FRMPD2 FUT3 G2E3 GABBR2 GADD45A GADD45B GAL3ST4 GCNT3 GCOM1 GDF15 GEN1 GGT6 GJB1 GJB3 GJB5 GOLT1A GPHRB GPR119 GPRASP1 GPRC5A GREB1 GRIA3 H2BC11 H4C8 HBEGF HEG1 HES2 HHAT HKDC1 HLA-DOA HMCN2 HMGB1 HMGCS1 HMMR HRNR HSP90AA1 HYAL1 IER3 IFFO1 IFIT2 IFNL1 IGF1R IGFBP5 IGFL2 IGFL4 IKBIP IL1RN IL2RG IL33 INKA2 INPP5D INSIG1 ISYNA1 ITGA3 ITGB8 IZUMO1R JAG1 JUN JUNB KCNK10 KCNN4 KIF11 KIF14 KIF15 KIF17 KIF20A KIF23 KLF4 KLF6 KLF9 KLHDC7A KLHL30 KLK10 KLK14 KNL1 KRT23 KRT80 KRT81 KRTAP3-1 KSR1 LAMB3 LAMC3 LBH LCE1E LOC128125822 LRATD1 LRATD2 LRP1 LRRC49 LY6G6C LYPD1 LYPD5 MAGEC1 MAGEC3 MAN1C1 MAP1A MAP1B MAPK15 MATN1 MDM2 METTL27 MGLL MICALL1 MINAR1 MKI67 MMP23B MMP24 MTERF2 MUC2 MXD1 MYB MYEOV MYLK NANOS1 NCAPG NCF2 NECTIN4 NEK2 NEURL3 NINJ1 NLRP12 NMUR2 NOG NOX1 NR1D1 NUF2 NUPR1 NXF3 OASL ORAI3 PADI1 PARD6B PBK PDGFA PDZK1IP1 PGC PHLDA1 PHLDA3 PHYHIP PI3 PIDD1 PIM1 PLAUR PLCD3 PLK3 PLP1 PLTP PLXNA2 PLXNB3 PMAIP1 PNMA5 POLE2 POLQ POTEI PRAF2 PRAG1 PRDM1 PRDM16 PRF1 PROCA1 PROM2 PRR9 PRRG1 PRSS22 PSCA PSRC1 PTGER4 PTGES PTGS1 PTGS2 PTP4A1 PTPRU PWWP3B RAB7B RAET1L RAPGEF3 RARB RELB RGMB RGS16 RIMKLB RINL RNF39 RPGRIP1L RPS27L RTL9 RUMY3 RWDD3 S100P SAMD15 SAP30 SASS6 SAT1 SCML4 SCNN1A SDC4 SEMA3B SERPINB2 SERPINE1 SERTAD1 SERTM2 SESN1 SESN2 SFTA2 SGO2 SHC2 SLAMF7 SLC12A4 SLC13A3 SLC18A2 SLC22A31 SLC2A1 SLC6A11 SLC6A12 SLC6A14 SLC6A20 SLPI SMC2 SMC4 SMPX SOX21 SPAG5 SPANXB1 SPANXD SPC25 SPRY1 SPRY3 SPTA1 SPX SRGAP3 SRPX2 ST6GALNAC1 STARD5 STARD8 STC2 STING1 STOM STOX2 SUSD6 SYTL1 TAGLN TBC1D2 TBX4 TCAF2 TCP11L2 TEX13B TG TGFA THSD4 TKTL1 TMEM140 TMEM253 TMEM255B TMEM35A TMPRSS3 TNFRSF10B TNFRSF12A TNFRSF21 TNFSF15 TNFSF9 TNS4 TOP2A TP53I3 TP53INP1 TRANK1 TREH TSC22D3 TSPAN1 TTC21B TXNIP U2AF1 UPK2 VGLL1 ZBED2 ZMAT3 ZNF671 ZSCAN4 ZSWIM4

Column: Supplementary_Data3.xlsx-Sheet_1-Unnamed_12
Genes (417): ABCA1 ABCA12 ABCB1 ABCC3 ACER2 ACTA2 ADGRF1 AEN AGBL2 AIF1L ALDH3B2 ALOX5 ALPG AMOTL2 ANGPT2 ANK1 ANKRD1 ANLN AOC1 APCDD1L APLP1 APOBEC3C APOBEC3H AQP3 ARC ARHGAP11A ARHGAP33 ARHGAP4 ARRDC4 ASPM ASTN2 ATF3 ATP10B ATP6V0A4 AVPR2 AXL BAX BBC3 BBOF1 BCL2L1 BIK BMP2 BRCA1 BTBD19 BTG2 BUB1B C1orf116 C1orf216 C2CD4A CA2 CALHM5 CAPN6 CAPN8 CATSPERQ CCDC15 CCDC150 CCL3L1 CCN1 CCN2 CCNA2 CCND1 CD163L1 CDCA2 CDKN1A CDKN1C CDKN2C CDKN3 CEACAM1 CEBPB CEL CEMIP CENPF CENPI CEP55 CGB7 CHAC1 CIP2A CITED4 CKAP2L CLDN4 COL17A1 COL5A1 CPA4 CPAP CPEB2 CRYAB CSF1 CST4 CTAG2 CTAGE15 CXCL1 CXCL2 CXCL3 CXCL8 CYFIP2 CYP1A1 CYSRT1 DDIT4 DEPDC1 DEPTOR DGKA DKK1 DLGAP5 DLL4 DMC1 DNAH6 DOCK11 DOK7 DPYSL3 DQX1 DUSP1 DUSP14 DUSP4 DUSP6 DYNLT2 EDA2R EFNB1 EGR1 ELAPOR1 EMP1 EPHA2 EPS8L2 ERCC6L FADS3 FAS FBXO32 FCMR FDXR FGF19 FHL2 FLG FNDC4 FOLR1 FOS FOSB FOSL1 FOSL2 FOXO1 FOXQ1 FRMD4A FRMPD2 FUT3 G2E3 GABBR2 GADD45A GADD45B GAL3ST4 GCNT3 GCOM1 GDF15 GEN1 GGT6 GJB1 GJB3 GJB5 GOLT1A GPHRB GPR119 GPRASP1 GPRC5A GREB1 GRIA3 H2BC11 H4C8 HBEGF HEG1 HES2 HHAT HKDC1 HLA-DOA HMCN2 HMGB1 HMGCS1 HMMR HRNR HSP90AA1 HYAL1 IER3 IFFO1 IFIT2 IFNL1 IGF1R IGFBP5 IGFL2 IGFL4 IKBIP IL1RN IL2RG IL33 INKA2 INPP5D INSIG1 ISYNA1 ITGA3 ITGB8 IZUMO1R JAG1 JUN JUNB KCNK10 KCNN4 KIF11 KIF14 KIF15 KIF17 KIF20A KIF23 KLF4 KLF6 KLF9 KLHDC7A KLHL30 KLK10 KLK14 KNL1 KRT23 KRT80 KRT81 KRTAP3-1 KSR1 LAMB3 LAMC3 LBH LCE1E LRATD1 LRATD2 LRP1 LRRC49 LY6G6C LYPD1 LYPD5 MAGEC1 MAGEC3 MAN1C1 MAP1A MAP1B MAPK15 MATN1 MDM2 METTL27 MGLL MICALL1 MINAR1 MKI67 MMP23B MMP24 MTERF2 MUC2 MXD1 MYB MYEOV MYLK NANOS1 NCAPG NCF2 NECTIN4 NEK2 NEURL3 NINJ1 NLRP12 NMUR2 NOG NOX1 NR1D1 NUF2 NUPR1 NXF3 OASL ORAI3 PADI1 PARD6B PBK PDGFA PDZK1IP1 PGC PHLDA1 PHLDA3 PHYHIP PI3 PIDD1 PIM1 PLAUR PLCD3 PLK3 PLP1 PLTP PLXNA2 PLXNB3 PMAIP1 PNMA5 POLE2 POLQ POTEI PRAF2 PRAG1 PRDM1 PRDM16 PRF1 PROCA1 PROM2 PRR9 PRRG1 PRSS22 PSCA PSRC1 PTGER4 PTGES PTGS1 PTGS2 PTP4A1 PTPRU PWWP3B RAB7B RAET1L RAPGEF3 RARB RELB RGMB RGS16 RIMKLB RINL RNF39 RPGRIP1L RPS27L RTL9 RUMY3 RWDD3 S100P SAMD15 SAP30 SASS6 SAT1 SCML4 SCNN1A SDC4 SEMA3B SERPINB2 SERPINE1 SERTAD1 SERTM2 SESN1 SESN2 SFTA2 SGO2 SHC2 SLAMF7 SLC12A4 SLC13A3 SLC18A2 SLC22A31 SLC2A1 SLC6A11 SLC6A12 SLC6A14 SLC6A20 SLPI SMC2 SMC4 SMPX SOX21 SPAG5 SPANXB1 SPANXD SPC25 SPRY1 SPRY3 SPTA1 SPX SRGAP3 SRPX2 ST6GALNAC1 STARD5 STARD8 STC2 STING1 STOM STOX2 SUSD6 SYTL1 TAGLN TBC1D2 TBX4 TCAF2 TCP11L2 TEX13B TG TGFA THSD4 TKTL1 TMEM140 TMEM253 TMEM255B TMEM35A TMPRSS3 TNFRSF10B TNFRSF12A TNFRSF21 TNFSF15 TNFSF9 TNS4 TOP2A TP53I3 TP53INP1 TRANK1 TREH TSC22D3 TSPAN1 TTC21B TXNIP U2AF1 UPK2 VGLL1 ZBED2 ZMAT3 ZNF671 ZSCAN4 ZSWIM4
